Paper: PMC8637299
Source: Rummagene, which extracts columns of genes from supplementary tables. Genes are given as human symbols even where the study used another organism, and not in the table's order.

Column: DataSheet_1.docx-0-Genes
Caption: up-regulated and down-regulated genes in SW872 cell line after apatinib application was shown in **Table S1**  Click here for additional data file
Genes (16): IL21R, PCSK9, FAM111B, PI15, PDGFB, FOSB, DOK3, CMKLR2, PTGDS, RASSF6, CCNE2, P2RX1, CHRNA10, FOS, ASS1, SERPINE1
